Paper: PMC9305954
Gene lists read by software from the paper's tables and supplementary files (Rummagene). Names were converted to human gene symbols, whatever the organism studied; row order is not kept.

Column: INM-31-611-s001.docx-4-Unnamed_0
Caption: patient and staff groups for each unit and for the total sample. In Tables **S1a–S1d**  Table S1a Summary statistics, unit ATable S1b Summary statistics, unit BTable S1c Summary statistics, unit CTable S1d Summary statistics, unit DTable S2 Factor loadings following principal components analysis using orthogonal varimax rotation  Click here for additional data file
Genes (9): CRYBG1 DENND2B MMP11 SDCBP SP1 SP2 SP3 SP4 SP5
